Gene lists read by software from the paper's tables and supplementary files (Rummagene). Names were converted to human gene symbols, whatever the organism studied; row order is not kept.

Genes (6): MT-CO2, MT-CO3, MT-ATP8, MT-CO1, MT-ATP6, FAM20C
Column: elife-76095-fig4-data3.xlsx-Data_S30_-_SOD2_qPCR-Unnamed_2
Caption: qPCR data for mitochondrial DNA genes and nuclear DNA controls in sod2Δ populations over generations of paraquat adaptation.Data are shown in Figure 4B and in Figure 4—figure supplement 1B

Paper: PMC9427111
